Paper: PMC12429063
Gene lists read by software from the paper's tables and supplementary files (Rummagene). Names were converted to human gene symbols, whatever the organism studied; row order is not kept.

Column: sciadv.ady6890_sm.pdf-15-Epitope
Genes (6): BUB1, BUB1B, CENPC, CENPE, KNL1, NDC80
